Paper: PMC7648266
Gene lists read by software from the paper's tables and supplementary files (Rummagene). Names were converted to human gene symbols, whatever the organism studied; row order is not kept.

Column: 12958_2020_661_MOESM1_ESM.xls-Sheet1-Gene_name
Caption: Based on the cutoff values of a |log2 fold change| ≥**1**  Additional file 1: Supplementary Table S1. The differentially expressed proteins in iTRAQ
Genes (36): ARL6, ATXN2L, AZU1, C4orf33, CAMP, CCDC180, CEACAM8, CEL, CRNN, FCHSD1, FOXJ2, HLA-A, HLA-DRB1, IGDCC4, KAZN, KRT13, KRT25, MGAM, MRPL43, MUC5B, NBEA, NME3, OFD1, OTUD7A, RANBP3, S100A12, SAR1B, SCLY, SEC14L1, SIGLEC1, SLC35G1, SPRR5, STARD7, TARS3, TMX4, UNC13B
